Paper: PMC5595299
Gene lists read by software from the paper's tables and supplementary files (Rummagene). Names were converted to human gene symbols, whatever the organism studied; row order is not kept.

Column: pone.0184155.s009.xlsx-Supplemental_Table_2-Supplemental_Table_2_Full_detailed_list_of_upstream_regulators_from_IPA_analysis_with_target_molecules
Caption: list of identified upstream regulators with target molecules in each pathway are provided in **S2 Table**  Full detailed list of upstream regulators from IPA analysis with target molecules.The table contains the full list of upstream regulators from IPA analysis of RNASeq data of day 7 versus day 1 HWJSC spheroids presented in Fig 2, including the upstream activator or inhibitor, z-score, p-value, and the target downstream molecules.(XLSX)  Click here for additional data file
Genes (19): C5, CD40, COL18A1, EFNA1, EFNA2, EFNA3, EFNA4, EFNA5, ERG, FAS, IL17A, IL1B, PF4, TLR4, TLR7, TNF, TNFRSF18, TNFSF14, TWIST1

Column: pone.0184155.s008.xlsx-Supplemental_Table_1-Supplemental_Table_1_List_of_all_primers_used_in_qRT-PCR_experiments
Caption: (Thermo Fisher) with an ABI 7900HT thermocycler. The list of primers is provided in **S1 Table**  List of all primers used in qRT-PCR experiments.The table contains a list of all primers used in qRT-PCR experiments (data in Fig 1, S2, S3 and S6 Figs) containing the gene symbol, gene name, Entrez gene ID, and TaqMan probe ID.(XLSX)  Click here for additional data file
Genes (23): ACTB, AHR, ALPL, BGLAP, CD34, CD44, EGF, EGFR, ENG, FGFR2, GAPDH, ITGA6, KLF4, KRT17, MYC, NANOG, POU5F1, PPARG, RUNX2, SOX2, SPP1, TGFB3, VIM
